Paper: PMC8887619
Gene lists read by software from the paper's tables and supplementary files (Rummagene). Names were converted to human gene symbols, whatever the organism studied; row order is not kept.

Column: fmed-09-777439.nxml--Unnamed_0
Caption: each specimen were labeled with a first marker and subsequently with 4 other markers (**Table 1**)  List of monoclonal antibodiesMacrophage panelCD68CD86CD105CD163CD206Neutrophil panelCD15Histone H3MPONELymphocyte panelCD3CD4CD8CD20
Genes (9): CD163 CD4 CD68 CD86 CD8A ELANE FUT4 MPO MRC1
